Paper: PMC11960545
Source: Rummagene, which extracts columns of genes from supplementary tables. Genes are given as human symbols even where the study used another organism, and not in the table's order.

Column: mmc12.xlsx-Sheet1-Unnamed_5
Genes (448): PRKCSH, ANAPC16, ARID5B, HTR3B, SKP2, SLC9A5, RSPO2, PTPN2, PANK4, MAF1, MMD, SLC47A1, TNRC6B, DDX17, JPH4, CHMP7, ATF4, KCNN2, USP5, DCP1B, CADPS, SZRD1, CES2, CACNA1G, GPALPP1, KCNH1, NKAIN3, EDEM2, TMEM132B, LRRC8D, AJAP1, ACHE, PTTG1IP, DNTTIP1, NT5C3A, IGSF8, EVA1C, EDNRB, FUS, THEM6, RAB40C, DPH1, EXOSC8, MAU2, C11orf87, RIMBP2, SAMD4A, ZNF337, C1QTNF4, SUGT1, ETV5, IQCK, TM2D1, SGSM2, GNB3, SEMA4C, DPF2, ETFB, MEGF11, ZMAT2, KCNA1, HEXB, EXT1, CHTOP, SYT1, TMEM101, SDK1, GSK3B, KCTD13, FLYWCH2, ITPK1, STX1B, TTL, SERHL2, SYNGR1, PRKCA, FXYD7, TMEM18, CCDC107, APBB2, PRICKLE1, NUMB, APBA2, FUBP3, TMEM59L, COG1, RPAP3, COX11, USP19, KCNMB4, HARS1, PHLDB2, TMEM208, WDSUB1, ZNF74, PPP1R13B, MYT1L, CHSY1, ZNF267, PRPF40B, GPR107, LIAT1, NEUROD2, CA11, SP3, ATRIP, FRA10AC1, SNRPE, VPS53, GRAMD4, KIAA1549L, RPL3, ZNF839, TAF5L, TAFA1, MYH10, CIRBP, PIM3, GPR19, ZNF335, XKR6, PSAP, NALF1, YPEL4, PPL, MCM8, GNAI3, PFN1, PPP2R2D, PNO1, YKT6, FOXP1, GRIN2A, MRPS6, GSTZ1, RHOJ, PARP11, SUN1, CACNG8, HSPH1, TOMM7, ZNF414, MOK, USP32, PRDM11, GSG1L, NPAS2, VSTM2L, MOAP1, NCOR2, HDAC4, DLGAP4, ETV6, BRSK2, BBS2, TXNRD1, ZDHHC22, TCF7L2, GPS2, KLF6, RNF126, DPM2, MAML3, EML6, MLX, SPEG, SLX9, ETS2, SLC39A11, REC8, ANKRD33B, DGKG, ADRM1, HARS2, PPDPF, ETF1, TIAM1, GIPC1, MIPEP, SGTA, HCN3, SPRY2, SNAPIN, EDRF1, ZNF778, PSMG3, CRLS1, IGSF21, SKI, TIMM22, E2F6, DYNC1H1, POMT2, SEC14L5, MSTO1, RNF24, CDH8, FAM174B, SPG7, PRKCB, DMAC2L, CARD8, ZSWIM3, CYC1, DDX23, BLCAP, SLC45A1, PREX1, WSB1, CUL3, CTTNBP2, STXBP4, DHX8, TBC1D8, PLEKHA1, TMED4, TATDN1, INTS6, PIPOX, MAT2A, CORO1A, ABL1, SEZ6, DNAJC21, MRPL46, FOSL2, OS9, NCOA3, SPTBN1, PRKAA1, ZNF608, LDB2, CRLF1, TRIM9, PRKCE, SNCAIP, CREG2, MSI2, PCSK1, PTP4A2, THOP1, AK2, PCID2, CCDC9, GOSR1, ABCA10, FBXL12, GRB10, TRAF3, SFPQ, ENC1, PSMA1, ATP2B2, MAP3K9, PPID, RAPGEF2, CBX6, SLC12A5, KCNF1, PITPNM2, ENAH, ALKBH6, GRIK3, PANX2, ELMO2, CENPC, IFI6, PAK4, OSBP2, IFNAR1, ERCC4, BOP1, PRELID2, MTG2, DTX1, PLXNA1, OLFM1, MFHAS1, CACNA1D, RASIP1, RUNX1T1, CDC42SE1, FAT1, DBP, GABBR2, RYBP, ERCC3, CFAP410, ATP8A1, SLC27A3, TMPRSS9, HIP1R, RCOR2, AP4M1, ASB1, ARID1A, EXOSC2, ARC, KCNK4, ELOVL6, C12orf42, KIRREL3, PPP6R2, TPRG1L, KLHDC10, UBALD1, TLN2, KCNB1, SLC29A3, GLCCI1, BAD, ZDHHC24, LRRN3, MVD, NFIC, AP3S2, RCN2, TSR1, ADCY2, MTSS2, MRGBP, GSE1, BCR, TIMM13, SORT1, FBXW7, ANKRD24, SORCS2, RBFOX1, IER5L, CHST11, HIPK3, NMT2, SRRT, MCRS1, HDAC5, SETD1A, PHF20, TYRO3, PHF12, ZYX, ZC3HC1, CRTAC1, ATXN7L3, ASPHD1, AFAP1, PTN, GHITM, YIPF2, GART, RTN4RL1, KSR1, PPP2R5C, DIS3L2, AMPH, GABPB2, MAPK8IP2, JPH3, SLX4IP, UBE2Q1, EFR3B, OSER1, TMEM43, ZNF516, ATP1B1, ZCCHC14, SIRT6, TRMU, PDIA6, L3MBTL4, KCTD1, CDR2L, ST3GAL1, HUNK, PMVK, RBM39, SLC25A25, JAKMIP1, SCNM1, SQLE, HTRA2, SMURF1, PADI2, IFNGR2, PDGFRB, CBY1, CDH22, RPL31, JUN, AKR1B1, YPEL1, UBC, FBXW9, LY6E, ZNF598, NACAD, L2HGDH, KXD1, PTPRG, TP53, SCAF11, DAPK1, CCNL2, IMMP1L, RHOT2, ADHFE1, GBA1, GSTK1, DRG1, PLXNB1, NCAN, COPS8, UBL3, TNR, FBXW2, SFMBT2, TMUB2, AIRIM, ABCD3, AP3M2, LRRC4, URB2, PARVA, CLASP1, BAX, SFI1, CLK2, CYRIA, CBLN2, SMUG1, NHERF2, TSPAN5, BPGM, CAMK1D, KIAA1671, HOMER1, NCAM1, ACOT8, DPT, DGKI, RPL13, FARSB, AGBL3, TFAP4, SLC17A7, UPF1, RUSF1, ZNRF3
